Paper: PMC11897377
Gene lists read by software from the paper's tables and supplementary files (Rummagene). Names were converted to human gene symbols, whatever the organism studied; row order is not kept.

Column: 41525_2025_465_MOESM1_ESM.pdf-8-entries
Genes (5): LAG3, CTLA4, CD274, NECTIN2, BTLA
